Paper: PMC9707336 (part 2 of 4)
Source: Rummagene, which extracts columns of genes from supplementary tables. Genes are given as human symbols even where the study used another organism, and not in the table's order.

Column: Table_2.xlsx-down_Test_vs_Control-GeneSymbol
Caption: mRNAs (FC ≥ 2 or ≤ 0.5, p < 0.05) ( Figure 1A ; **Table S2**)  Click here for additional data file
Genes (2012): A4GALT, AADAT, ABCB7, ABCC8, ABCG4, ABHD2, ACAD10, ACADVL, ACAN, ACBD5, ACE, ACO1, ACOT2, ACOT7, ACP4, ACSL6, ACTMAP, ACTR3B, ACVRL1, ACY1, ACY3, ADAM12, ADAM15, ADAM29, ADAM8, ADAMDEC1, ADAMTS9, ADAMTSL1, ADAMTSL2, ADAP1, ADCK1, ADCY5, ADCY6, ADGRB1, ADGRD1, ADGRE2, ADGRE3, ADGRG1, ADGRG5, ADM2, ADPRHL1, ADRA1D, AGAP3, AGBL2, AGFG2, AHCYL1, AIMP2, AK3, AK8, AKAP6, AKIRIN1, AKR1C3, ALAD, ALAS1, ALDH18A1, ALDH1A2, ALDH5A1, ALDOB, ALK, ALOX15B, ALOXE3, ALPG, AMH, AMN1, AMT, AMZ2, ANAPC15, ANKRD17, ANKRD35, ANKS1B, ANKS3, ANO3, ANO7, ANOS1, ANXA9, AOC1, AP1B1, AP3S1, APBB2, APELA, APH1A, APLP1, APOA1, APOD, APOL4, APOM, APTX, AQP1, ARAP1, ARHGAP12, ARHGAP19, ARHGAP25, ARHGAP27, ARHGAP39, ARHGAP9, ARHGEF10L, ARHGEF25, ARHGEF28, ARHGEF7, ARID1A, ARID1B, ARID3A, ARID3B, ARL17B, ARMC5, ARMC8, ARNT, ARPC1B, ARVCF, ASB10, ASB2, ASIC1, ASIC2, ASIC3, ASNS, ASTE1, ASTN2, ATAT1, ATF3, ATF5, ATG13, ATG5, ATL1, ATOX1, ATP11C, ATP1B4, ATP2A3, ATP2B1, ATP2B4, ATP5F1D, ATP5MC2, ATP5MJ, ATP6V0A1, ATP6V0E2, ATP6V1F, ATRIP, ATXN2L, AVPR2, AZGP1, B3GNT3, B3GNT7, B4GALT4, BABAM2, BACE1, BACE2, BAG6, BAIAP3, BAMBI, BAZ1A, BBIP1, BBS5, BCAM, BCAS3, BCL11A, BCL2L1, BCL2L11, BCL2L12, BCL6, BCORL1, BDKRB1, BDNF, BEND7, BEX2, BIN1, BLCAP, BPIFB2, BPIFB4, BRCA1, BRD8, BRF1, BRINP3, BRIP1, C12orf57, C18orf32, C19orf12, C19orf47, C1QL1, C1QTNF1, C1QTNF3, C1S, C1orf167, C1orf226, C1orf54, C2, C20orf141, C20orf96, C2CD3, C2CD4D, C2CD5, C4BPB, C5AR1, C5orf58, C6orf15, C8orf58, C9orf43, CA1, CA12, CAAP1, CABIN1, CABP1, CACNA1C, CACNA1D, CACNA1G, CACNA2D2, CACNA2D3, CACNB1, CACNB4, CACNG4, CACNG7, CADM1, CALCA, CALCRL, CALML4, CAMK1G, CAMK2B, CAMKV, CAMTA2, CAND2, CANT1, CAPNS1, CARD18, CARHSP1, CARMIL1, CASKIN2, CASP10, CASP7, CAV1, CBX2, CBX3, CCDC12, CCDC142, CCDC148, CCDC159, CCDC77, CCDC85A, CCDC9, CCDC92, CCER2, CCK, CCL13, CCL18, CCL24, CCNA1, CCNB1IP1, CCNYL1, CCR6, CCR8, CCS, CCT7, CD164, CD177, CD19, CD2, CD2BP2, CD33, CD3E, CD59, CD63, CDC14A, CDH11, CDH22, CDH23, CDHR5, CDK13, CDK16, CDK19, CDK5RAP3, CDO1, CDRT15L2, CDYL, CEACAM3, CEACAM4, CELA2A, CELA3A, CELA3B, CELF1, CELF2, CELF6, CELSR2, CELSR3, CENPM, CENPN, CENPS-CORT, CENPT, CEP162, CERCAM, CERS3, CES1, CES5A, CETP, CFAP119, CFAP157, CFAP70, CFAP74, CFHR3, CFL1, CFLAR, CFP, CHGB, CHMP2A, CHMP4C, CHPF2, CHRDL1, CHRDL2, CHRM2, CHRNA4, CHRNB3, CHRND, CHRNE, CHRNG, CHTOP, CIB4, CIDEB, CIDEC, CIMAP1B, CIMIP2C, CISH, CLDN15, CLDN19, CLDN4, CLDN9, CLEC2A, CLIC5, CLIP3, CLK3, CLMP, CLSPN, CLSTN3, CMC2, CMKLR2, CMTM5, CMTM8, CMTR1, CNIH4, CNP, CNST, CNTNAP1, COA4, COA6, COL12A1, COL18A1, COL20A1, COL3A1, COL4A6, COL6A2, COL6A3, COL8A2, COMMD4, COMMD5, COMMD6, COMMD9, COPB2, COQ10A, COQ4, COQ8A, COQ8B, CORO7-PAM16, COX15, COX5B, CPB2, CPEB2, CPLX2, CPN2, CPNE9, CPSF1, CPT1A, CPT1B, CR2, CRABP2, CRELD1, CRISP1, CRNKL1, CRNN, CRTAM, CRYGA, CRYZ, CSDE1, CSMD3, CSN1S1, CSNK1E, CSNK2A1, CSPG5, CSTF3, CT45A6, CTDSP2, CTHRC1, CTNNA1, CTNNB1, CTNNBIP1, CTSB, CTTNBP2, CTXN1, CTXN3, CUBN, CUL1, CUTA, CX3CL1, CXADR, CYB561D1, CYB5R1, CYBA, CYFIP1, CYFIP2, CYP21A2, CYP2W1, CYP4F12, CYP7B1, DAB2IP, DALRD3, DAPK2, DAW1, DAZAP1, DAZAP2, DCAF4, DCAF6, DCT, DCTN3, DCX, DCXR, DDAH2, DDOST, DDX19B, DDX55, DEMA1, DENND2A, DENND4B, DERL1, DES, DESI2, DGAT1, DGKZ, DHRS1, DHRS12, DHX57, DIMT1, DIRAS1, DIS3L, DKK3, DKKL1, DLL3, DMAC2, DMKN, DMPK, DMRT3, DMRTC2, DMTN, DNAH7, DNAI2, DNAI3, DNAJB5, DNAJB6, DNAJC30, DNAJC4, DNTT, DOCK3, DOCK9, DOK3, DOK4, DOK7, DOLPP1, DOT1L, DPF1, DPP6, DPY19L1, DQX1, DRGX, DRP2, DSCAML1, DTL, DTNA, DTNB, DUSP15, DUSP6, DYNC2LI1, DYRK1A, E2F8, EBF1, EBF3, EBNA1BP2, ECSIT, ECT2, ECT2L, EDA2R, EEF1AKMT3, EEF1B2, EEF1D, EFCAB11, EFHB, EFHC1, EFL1, EFTUD2, EGR2, EIF3F, EIF3K, EIF3L, EIF4E2, EIF4G1, ELMOD3, ELOVL7, ENOPH1, ENPP2, ENPP3, ENPP5, ENTHD1, ENTPD7, ENTREP3, ENY2, EOLA2, EOMES, EPB42, EPHX1, EPN3, EPYC, ERAS, ERBB2, ERBB4, ERCC2, ERI1, ERICH3, ERMN, ERVK3-1, ESR2, ETFB, ETFBKMT, ETFRF1, ETNK2, ETNPPL, ETV2, ETV3L, ETV4, ETV7, EVI5L, EVX1, EXO5, EXOC3L2, EXOSC10, EXPH5, EXT2, EXTL2, F2RL1, F2RL3, FAHD2A, FAIM, FAM114A1, FAM131B, FAM13C, FAM167B, FAM169A, FAM184A, FAM186B, FAM3A, FAN1, FANCD2, FANCD2OS, FANK1, FBLN7, FBN3, FBXL15, FBXL22, FBXO2, FBXO39, FBXO5, FBXO7, FBXW10, FBXW7, FCGR3A, FCRLB, FEV, FEZF2, FFAR2, FGF17, FGF21, FGF6, FGFBP3, FGFR1, FGFR4, FGFRL1, FILIP1L, FIP1L1, FLII, FLNA, FLNC, FLVCR2, FMO4, FN1, FOLR1, FOXN3, FOXN4, FOXRED2, FRG2C, FRS2, FUS, FUT3, FUT6, FXN, FXYD2, FXYD3, FXYD5, GAA, GAB2, GABRB1, GABRB2, GABRB3, GAD2, GAL3ST1, GALNT13, GALNT18, GALNT5, GAPDH, GAREM1, GARIN5B, GAS2, GAS2L1, GAS2L3, GAST, GATA2, GATA4, GBGT1, GCH1, GCKR, GCNT2, GDPD5, GEMIN4, GFM1, GFRA1, GGT7, GH1, GH2, GHR, GHRHR, GHRL, GJA10, GLB1, GLI1, GLIPR2, GLP2R, GLTPD2, GLYCTK, GNA15, GNAI2, GNAS, GNB3, GNG5, GNGT1, GNLY, GNRH2, GOLPH3, GOT1, GPAT3, GPBAR1, GPER1, GPHRA, GPN1, GPNMB, GPR15LG, GPR160, GPR17, GPR3, GPR78, GPR84, GRAMD2B, GRAP2, GRB10, GRB14, GRHPR, GRIK5, GRM8, GSDMA, GSDMD, GSG1, GSG1L2, GSS, GSTK1, GSTM2, GTF2IRD1, GUCA2A, GULP1, GYG2, GZMB, GZMM, H1-7, H2BC13, H4C5, HAAO, HABP2, HACL1, HAVCR1, HBS1L, HBZ, HCAR1, HCN2, HCRT, HCRTR1, HDAC6, HDGF, HDIP1, HDLBP, HEATR9, HELZ2, HEPACAM2, HES7, HEXA, HHIPL1, HIBCH, HIF3A, HIGD2A, HIPK4, HIRIP3, HIVEP3, HLA-DQB1, HMG20B, HMGA1, HMGB3, HMGCLL1, HMGCS1, HMGXB3, HNF1B, HNRNPF, HOMER3, HOPX, HOXB2, HOXB3, HOXB8, HOXC4, HOXC9, HPCAL4, HSD17B1, HSD17B2, HSD3B7, HSPA12B, HSPB9, HSPBP1, HTATIP2, HTR3B, HTR3E, HYAL1, HYAL2, HYI, ICAM2, ICAM3, IDH3B, IDNK, IDS, IDUA, IFI27, IFIT1, IFNA13, IFNL3, IFRD2, IFT38, IFT56, IGF1, IGF1R, IGF2BP2, IGFBP4, IGFL3, IGFL4, IGSF1, IGSF11, IGSF9, IKZF1, IL10RB, IL11, IL17RC, IL17RE, IL18, IL19, IL1R1, IL1RAP, IL24, IL2RB, IL32, IL34, IL37, IL38, IL6, ILK, IMP3, IMP4, INAVA, INCA1, ING4, INHBE, INPP1, INPP5E, INPP5K, INSC, INTS6, IP6K2, IPO13, IQCE, IQGAP3, IRAG2, IRAK1, IRF3, IRF7, ISG20, ISLR2, ISYNA1, ITGA10, ITGAV, ITGAX, ITPKC, ITPRID2, ITSN1, IZUMO4, JAKMIP2, JAM3, JUP, KAT6B, KAT7, KAZN, KBTBD4, KCNC3, KCND1, KCNH2, KCNIP2, KCNJ10, KCNK7, KCNMA1, KCNN4, KCNQ2, KCNQ5, KCNS1, KCTD1, KCTD12, KDELR1, KDELR3, KDF1, KDM3A, KHDRBS1, KIAA0930, KIAA1671, KIF1B, KIR3DL2, KIRREL1, KISS1, KLC4, KLF12, KLF14, KLHL17, KLHL2, KLHL28, KLHL8, KLK11, KLK3, KLK8, KLRG1, KMT2E, KPNA2, KREMEN2, KRT16, KRT17, KRT31, KRT38, KRT4, KRT6B, KRT75, KRT84, KRT85, KRTAP10-3, KRTAP10-9, KRTAP16-1, KRTAP19-8, KRTAP4-12, KRTAP4-5, KRTAP4-6, KRTAP5-4, KRTAP5-9, KXD1, KY, KYAT3, L3HYPDH, LAIR1, LALBA, LAMA4, LAMC2, LAMP2, LAMTOR5, LARP1, LARP1B, LASP1, LAT2, LAYN, LCE6A, LCOR, LDHB, LEF1, LENEP, LGALS14, LGALS7, LHFPL4, LHX1, LHX5, LHX6, LILRA2, LILRB1, LIMA1, LITAF, LMBR1, LMF2, LMNTD1, LMO4, LMOD3, LMX1B, LNP1, LNPEP, LPA, LPAR2, LPGAT1, LPO, LPXN, LRIG3, LRP8, LRRC14B, LRRC26, LRRC46, LRSAM1, LSP1, LSR, LSS, LTB4R2, LTBR, LTF, LUZP1, LY6E, LY6G6D, LYPD6B, LYPLAL1, LYRM9, MAB21L1, MAD2L2, MADCAM1, MAFF, MAGEA8, MAGI2, MAGIX, MAGT1, MAL, MAN2A1, MAN2A2, MAN2B2, MAP1A, MAP2, MAP3K19, MAP3K4, MAP3K7CL, MAP4K2, MAPK10, MAPK3, MAPKAPK3, MAPT, MARCHF9, MAST1, MAST4, MAZ, MBD1, MBNL1, MCF2L, MCFD2, MCM6, MCRIP1, MCTP1, MDK, ME3, MED10, MED12, MED19, MED21, MED8, MEGF8, MEIKIN, MEIOSIN, MEN1, METRN, METTL25B, METTL27, METTL3, MEX3B, MFSD11, MGAT5B, MGLL, MGST1, MIA3, MICAL3, MICALL2, MID1, MIF4GD, MINDY1, MIOX, MIS12, MKNK2, MLF2, MLH1, MLIP, MLLT10, MLPH, MLXIPL, MMAB, MND1, MOAP1, MOBP, MOCS1, MOV10, MOXD1, MPIG6B, MPST, MPZL3, MRPL10, MRPL24, MRPL39, MRPL9, MRRF, MS4A4E, MSANTD1, MSI2, MSL1, MSL3, MSLN, MSX2, MT1G, MT1H, MT3, MTFP1, MTHFD1L, MTHFSD, MTMR2, MTRF1L, MTRFR, MTSS2, MTUS1, MUC1, MUC12, MUC13, MUC5AC, MUC8, MYBPC1, MYBPC2, MYH11, MYH14, MYL1, MYL4, MYL6, MYL7, MYO1F, MYOM3, MYPN, MYPOP, MYT1, NACA, NAF1, NARF, NAT1, NAT10, NAV1, NAXE, NBPF6, NBR1, NCAM1, NCAM2, NCBP2, NCKAP5L, NCLN, NCOA1, NCOA2, NCR3, NDC1, NDFIP2, NDOR1, NDRG1, NDRG4, NDUFAF3, NEDD1, NEDD4L, NEIL1, NEK11, NELFA, NELL2, NEMP2, NETO1, NEU4, NEURL2, NEUROD2, NEUROD4, NF2, NFATC2, NFATC4, NFE2, NFIA, NFIC, NFIL3, NFIX, NFU1, NFX1, NGF, NHERF4, NHLH2, NIBAN3, NIPSNAP1, NIPSNAP3A, NISCH, NIT1, NKIRAS1, NKIRAS2, NKRF, NKX3-1, NLE1, NLGN4Y, NLRP3, NLRP6, NME1, NME2, NOL3, NOL4, NOL4L, NOS3, NOVA1, NPAS2, NPAS3, NPBWR2, NPFFR2, NPR3, NPY2R, NR1I2, NR1I3, NR3C2, NR5A1, NRCAM, NRG1, NRP1, NSD1, NSD2, NSG1, NSUN2, NSUN5, NSUN7, NUDT1, NUDT18, NUDT2, NUDT7, NUMBL, NUP107, NUP35, NUP62, NUTM1, NUTM2G, NXPH1, OAS2, OBI1, OGDHL, OIT3, OLFML1, OLFML2B, OPRD1, OPRM1, OPTC, OR10D3, OR10G3, OR10H5, OR10J1, OR13G1, OR14A16, OR1A1, OR1I1, OR1K1, OR1L6, OR2A14, OR2AG2, OR2B11, OR2L2, OR2T10, OR2T33, OR3A2, OR4X1, OR51D1, OR56A3, OR5A2, OR5AN1, OR5H1, OR6F1, OR7D4, OR7G1, OR8D4, OR8H1, OR9A4, OR9K2, ORC6, ORMDL3, OS9, OSBP2, OSBPL10, OSBPL3, OSGEPL1, OSGIN1, OSMR, OST4, OTOA, OTOF, OXA1L, OXR1, OXT, P2RY4, PACSIN1, PAGE3, PAH, PAICS, PALLD, PALM, PAOX, PARD3B, PARP11, PARP16, PATL2, PAX2, PAX4, PAX6, PBX1, PCARE, PCDH12, PCDH8, PCDHGA10, PCDHGC3, PCDHGC4, PCGF2, PCID2, PCSK1N, PCSK2, PCSK6, PCYOX1L, PDCD1, PDCD6IP, PDE4C, PDE6D, PDE6H, PDE8B, PDK1, PDLIM4, PDP1, PDYN, PDZD11, PDZK1, PEAR1, PEG10, PELI3, PELP1, PER1, PEX16, PGAP2, PGAP4, PGBDF, PGC, PGLYRP2, PGLYRP4, PHACTR3, PHEX, PHGR1, PHKG1, PHOSPHO1, PHOSPHO2, PHOX2A, PHTF1, PHYHD1, PHYHIP, PIANP, PIEZO2, PIGO, PIP4P1, PIR, PITRM1, PIWIL2, PLA2G15, PLA2G2A, PLA2G2C, PLA2G2D, PLA2G2E, PLA2G4B, PLA2G4D, PLA2G5, PLAAT4, PLAC9, PLAGL1, PLAT, PLCD1, PLCD4, PLEC, PLEKHA4, PLEKHG4, PLEKHG5, PLG, PLIN3, PLIN4, PLLP, PLP1, PLXNA4, PMEL, PMEPA1, PMFBP1, PMM1, PNLIPRP3, PNMA3, POC1A, PODN, PODXL, POFUT1, POGLUT3, POLI, POLL, POLR1B, POLR1D, POLR1H, POM121, PON1, PORCN, POU2AF2, PPFIA2, PPIL2, PPP1R12B, PPP1R14A, PPP1R1B, PPP1R21, PPP1R3F, PPP1R7, PPP2R2B, PRAC2, PRDM11, PRDM5, PRDM8, PRELID2, PRKAG3, PRKCQ, PRKD2, PRKG1, PRNP, PRPF40A, PRR11, PRR16, PRR30, PRR36, PRR5, PRR5L, PRR9, PRRG1, PRRG3, PRSS22, PRSS36, PRSS37, PSD, PSG3, PSG9, PSMA5, PSMC3, PSMC4, PSME3IP1, PSMG2, PSPH, PTAFR, PTBP1, PTBP3, PTCH1, PTDSS2, PTHLH, PTK2B, PTPRA, PTPRH, PTPRJ, PTTG1, PUF60, PVALB, PVR, PXK, RAB24, RAB34, RAB3IL1, RAB5C, RABAC1, RABGGTA, RABL3, RAC2, RAD1, RAD17, RAD23A, RAD54L, RAET1E, RAF1, RAG2, RAI14, RALGAPA1, RAMP1, RAPGEF2, RAPGEF3, RAPGEFL1, RARA, RASAL1, RASGEF1A, RASGEF1C, RAVER2, RBFOX1, RBFOX3, RBM19, RBM26, RBP7, RCAN3, RCOR2, RDH12, REC8, RECQL4, REEP1, REG3A, REP15, RET, REXO4, RFC4, RFC5, RFX1, RFXANK, RGS19, RGS20, RGS22, RGS3, RGS4, RGS6, RGSL1, RHCE, RHO, RHOD, RIC3, RILP, RIMS2, RINL, RIPK3, RIPOR2, RIPPLY1, RLN3, RMDN2, RNASE1, RNASE4, RNASE8, RNF11, RNF126, RNF128, RNF166, RNF167, RNF181, RNF213, RNF25, RNF38, RNF39, RNF41, RNF44, RNGTT, RNH1, ROBO2, ROBO4, ROS1, RPH3A, RPL10, RPL13, RPL15, RPL17, RPL35, RPL36, RPL36A, RPL3L, RPL7A, RPL8, RPLP0, RPP21, RPP38, RPS19, RPS26, RPS27A, RPS6KA1, RPUSD4, RREB1, RSPH14, RSPO4, RSU1, RTN3, RTN4, RUBCNL, RUFY2, RUNDC3A, RUNX1T1, S100A13, S100A2, S100B, S1PR5, SACK1A, SALL1, SALL3, SAMD11, SAMD4A, SAP30, SARS2, SATB1, SATB2, SAYSD1, SBK2, SCAMP5, SCARB1, SCARF1, SCML2, SCN5A, SCRT2, SDAD1, SDR39U1, SDS, SEC14L1, SEC31A, SEC31B, SEC61A2, SELENBP1, SELPLG, SEMA6C, SEPTIN1, SEPTIN3, SEPTIN4, SEPTIN9, SERF2, SERINC2, SERPINA6, SERPINA9, SERPINB10, SERPINB7, SERPING1, SERPINH1, SESN3, SETD4, SFR1, SFTA2, SFXN5, SGCE, SGCZ, SGO1, SGSM1, SH2D1A, SH2D2A, SH2D3C, SH2D4A, SH2D7, SHANK3, SHARPIN, SHBG, SHC1, SHD, SHE, SHFL, SHLD1, SHMT2, SHOX, SHROOM4, SIGIRR, SIGLEC10, SIGLEC14, SIK2, SIPA1L1, SKIL, SLAMF8, SLAMF9, SLC10A3, SLC12A6, SLC12A9, SLC13A1, SLC13A5, SLC14A2, SLC16A5, SLC18A1, SLC1A7, SLC22A13, SLC22A23, SLC22A24, SLC24A4, SLC25A14, SLC25A17, SLC25A18, SLC25A19, SLC25A25, SLC25A28, SLC25A34, SLC25A39, SLC25A40, SLC25A45, SLC26A6, SLC27A3, SLC27A5, SLC28A1, SLC29A2, SLC29A4, SLC2A11, SLC2A4RG, SLC2A5, SLC2A9, SLC30A2, SLC30A6, SLC33A2, SLC34A2, SLC35A2, SLC35A3, SLC35A4, SLC35G2, SLC38A10, SLC39A1, SLC3A2, SLC41A2, SLC41A3, SLC46A3, SLC47A1, SLC48A1, SLC4A11, SLC4A2, SLC50A1, SLC6A1, SLC6A13, SLC6A16, SLC6A20, SLC6A6, SLC6A9, SLC71A2, SLC7A2, SLC7A8, SLC9A1, SLC9A3, SLC9A6, SLC9B1, SLC9D1, SLITRK3, SLURP1, SMAD1, SMARCD2, SMC6, SMIM26, SMIM29, SMIM5, SMOX, SMPD4, SMPDL3A, SNORC, SNRPD2, SNTA1, SNU13, SNX10, SNX11, SNX7, SOCS5, SOHLH1, SORBS2, SOX12, SOX5, SOX9, SP4, SP7, SPACA6, SPAG6, SPAG7, SPATA31F3, SPATA4, SPDL1, SPINK1, SPINK2, SPINK4, SPIRE1, SPMIP6, SPMIP8, SPN, SPOCD1, SPOCK2, SPRR2G, SPRY3, SPTBN4, SQLE, SQSTM1, SREBF1, SRL, SRP9, SRPK2, SRSF7, SSX2, ST14, ST3GAL3, ST3GAL5, ST3GAL6, ST7, STAB2, STAC3, STAMBP, STAT5A, STAU2, STIL, STK11, STK36, STMN2, STOML1, STRA6, STX10, STXBP1, SUGP2, SULF1, SULT1A2, SUMF1, SUN1, SUPV3L1, SV2A, SVOP, SYBU, SYN1, SYNPR, SYNRG, SYTL1, TACR1, TAF1D, TAF6L, TAF7L, TAMALIN, TANGO2, TARM1, TARS1, TAS1R3, TAS2R41, TBC1D14, TBC1D21, TBC1D30, TBC1D7, TBC1D8, TBL3, TBX15, TBXAS1, TBXT, TCF3, TCF4, TCF7, TCF7L2, TCN2, TCTN1, TEAD2, TEAD4, TEDDM1, TEK, TEKTL1, TEN1, TENM3, TEPSIN, TESK2, TEX38, TEX44, TFF3, TGDS, TGIF1, THAP7, THAP8, THBS3, THBS4, THEMIS2, THNSL1, THNSL2, THPO, TIE1, TIMCC, TIPARP, TKFC, TLCD1, TLCD4-RWDD3, TLCD5, TLE3, TLE4, TM2D2, TM4SF19, TM7SF2, TM9SF1, TMBIM6, TMED4, TMEM106A, TMEM108, TMEM121B, TMEM131, TMEM140, TMEM147, TMEM150A, TMEM184A, TMEM201, TMEM210, TMEM215, TMEM225, TMEM230, TMEM231, TMEM234, TMEM235, TMEM25, TMEM269, TMEM51, TMEM59, TMEM80, TMEM9, TMEM95, TMPO, TMTC1, TNFRSF18, TNFSF14, TNFSF8, TNIP1, TNNT2, TNNT3, TNPO2, TNR, TNRC6B, TNS2, TNS3, TOM1L1, TOM1L2, TOMM40, TOMM7, TOP3B, TOR2A, TP53, TP53I11, TP53I13, TP63, TPBGL, TPH2, TPM1, TPM2, TPM4, TPP2, TPRA1, TRABD, TRAF6, TRAPPC12, TRAPPC2B, TRAPPC3, TRERF1, TRIM37, TRIM41, TRIM47, TRIM5, TRIM54, TRIM69, TRIOBP, TRIP6, TROAP, TRPM2, TRPM8, TRPT1, TRPV4, TSC2, TSC22D1, TSHR, TSNARE1, TSNAXIP1, TSPAN18, TSPAN7, TSPO, TSPYL4, TTC14, TTC31, TTC39B, TTC6, TTLL10, TTLL2, TTLL5, TTLL7, TTN, TUBGCP3, TULP3, TYROBP, TYSND1, UAP1, UBA52, UBD, UBE2A, UBE2E3, UBE2F, UBE2I, UBE2J2, UBE4B, UBL7, UCHL5, UCN3, UFD1, UFSP1, UGT1A9, UHMK1, ULBP3, UPK3B, UQCC2, URM1, UROC1, USB1, USH2A, USP32, USP45, USP9X, UTF1, VAMP1, VARS2, VAX2, VDAC1, VEZF1, VPS26A, VPS28, VPS29, VPS51, VPS8, VRK2, VSTM1, VWA5B2, VWA7, VWCE, WDFY4, WDR17, WDR24, WDR72, WDR81, WDR87, WEE1, WFDC2, WIF1, WNK1, WNK2, WNK3, WNT9B, WRNIP1, WWC1, XKR3, XRN2, XRRA1, XXYLT1, YBEY, YIPF7, YJU2B, YME1L1, YY1AP1, ZAP70, ZAR1, ZBP1, ZBTB17, ZBTB49, ZC3H11A, ZC3H12A, ZC3HC1, ZCCHC14, ZCCHC18, ZDHHC1, ZDHHC22, ZDHHC8, ZFAND6, ZFAT, ZFP42, ZFP69, ZFPL1, ZFX, ZKSCAN1, ZKSCAN3, ZMAT5, ZMYND11, ZMYND15, ZMYND8, ZNF112, ZNF140, ZNF146, ZNF160, ZNF165, ZNF174, ZNF185, ZNF205, ZNF211, ZNF23, ZNF232, ZNF233, ZNF251, ZNF266, ZNF277, ZNF280A, ZNF287, ZNF300, ZNF343, ZNF383, ZNF415, ZNF439, ZNF454, ZNF484, ZNF488, ZNF534, ZNF541, ZNF554, ZNF557, ZNF569, ZNF577, ZNF592, ZNF595, ZNF608, ZNF623, ZNF669, ZNF678, ZNF691, ZNF706, ZNF710, ZNF75A, ZNF761, ZNF785, ZNF804B, ZNF836, ZNF839, ZNF84, ZNHIT2, ZNHIT3, ZNRD2, ZP3, ZSCAN18, ZSCAN2, ZSCAN4, ZSWIM4, ZSWIM8, ZWILCH

Column: Table_4.xlsx-Methylation-m6A_regulators; Table_4.xlsx-Expression-m6A_regulators
Caption: expression levels of m6A regulators and the expression levels of differentially expressed transcripts ( **Table S4**)  Click here for additional data file
Genes (5): HNRNPA2B1, HNRNPC, IGF2BP2, METTL3, YTHDC1

Column: fimmu-13-1030728.pdf-4-Gene_symbol
Genes (21): ALKBH5, CBLL1, HNRNPA2B1, HNRNPC, IGF2BP1, IGF2BP2, IGF2BP3, METTL14, METTL16, METTL3, RBM15, RBM15B, RBMX, WTAP, YTHDC1, YTHDC2, YTHDF1, YTHDF2, YTHDF3, ZC3H13, ZCCHC4

Column: Table_1.xlsx-Sheet1-Genes
Caption: method. The sequences of all the primers used in this study are listed in **Table S1**  Click here for additional data file
Genes (10): DGAT1, EBNA1BP2, HNRNPA2B1, HNRNPC, IGF2BP2, METTL3, MYD88, SOX9, SP4, YTHDC1
